Source: Rummagene, which extracts columns of genes from supplementary tables. Genes are given as human symbols even where the study used another organism, and not in the table's order.

Genes (23): ACO1, ACO2, ALB, ALDH2, ATP5F1A, ATP5F1C, ATP5PD, CYC1, GAPDH, GPT, HSPE1, IDH1, MCC, MDH2, NDUFAB1, NDUFS2, NDUFV1, PARK7, SDHA, SDHB, SDHC, UQCRC1, UQCRC2
Column: v1.xml-TABLE_1-Gene

Genes (534): ABCB1, ABCB4, ACAA1, ACAA2, ACAT1, ACE, ACO1, ACO2, ACOT1, ACOT13, ACOT2, ACOT7, ACP1, ACP2, ACP5, ADARB2, ADGRF5, ADM, AFG3L2, AFM, AGMAT, AGO1, AGPAT1, AGRN, AGT, AGXT, AHCY, AKR1A1, AKR1C3, AKR7A2, AKR7A3, ALAD, ALB, ALDH1L1, ALDH2, ALDH3A2, ALDH4A1, ALDH6A1, ALDH7A1, ALDH9A1, ALDOB, ALPL, ANXA9, AOX1, APLP1, APOC3, APOM, AQP1, AQP9, ARHGEF10L, ARHGEF19, ARL4C, ARSL, ASS1, ATAD3A, ATOX1, ATP12A, ATP1B1, ATP5F1A, ATP5F1C, ATP5F1D, ATP5MC1, ATP5ME, ATP5PD, ATP6V0A1, ATP6V0C, ATP6V0D1, ATP6V0E2, ATP6V1B2, AUH, AZGP1, BAIAP2, BCKDHA, BHMT, BLVRB, BMP8B, BPHL, BST1, BTD, C1QA, C1QB, C1QC, C1orf210, C4orf46, CA12, CA2, CA6, CALB1, CAPN3, CAT, CCND1, CD164, CD83, CDC42, CEACAM1, CEP104, CES2, CFAP57, CFAP74, CHRNA4, CHST3, CIROZ, CLCN6, CLCNKB, CLDN19, CLDN8, CLIC4, CLSTN3, CNR2, COQ9, COX5B, COX6A1, COX6B1, COX6C, COX7B, COX7C, COX8A, CPNE6, CPTP, CRAT, CRYM, CSDC2, CSF3R, CTNNBIP1, CTRC, CTSA, CTSH, CYB5A, CYB5R1, CYC1, CYP17A1, CYP27B1, CYP3A5, CYP4A11, CYP4A22, CYP4F12, CYP4F2, CYP4F3, DAO, DCAF11, DDC, DDI2, DDIT3, DDOST, DECR1, DFFB, DHDDS, DHRS3, DIO1, DISP1, DNAJB1, DNAJB5, DNAJC22, DPEP1, DPYS, DVL1, EBP, ECE1, ECH1, ECHS1, EEIG1, EHD1, EIF2B3, EIF6, ELOVL1, ENPEP, ENPP6, EPB41L3, EPHB2, EPHX2, ERI3, ERMAP, ERRFI1, ESD, ESPL1, ESPN, ETFA, ETFB, F2, FABP1, FBLIM1, FBP1, FBXO42, FBXO44, FBXO7, FCGRT, FDX1, FHL3, FKBP2, FMO1, FOLR1, FOXI1, FOXO4, FTH1, FTL, FUT3, G0S2, G6PC1, GABRD, GADD45A, GALE, GAMT, GAPDH, GATD3, GATM, GBP3, GCH1, GHITM, GJA4, GLRX, GLUD1, GNB1, GNG7, GPD1, GPT, GPX3, GRHL3, GRHPR, GSS, GSTO1, GUCA2B, GYPA, HAAO, HADH, HADHA, HAGH, HCRTR1, HDAC1, HDAC6, HECW1, HERPUD1, HIBCH, HMGB4, HMGCL, HMGCS2, HMOX1, HPCAL1, HPCAL4, HPDL, HPN, HPRT1, HSD11B2, HSD17B8, HSPA12A, HSPE1, HSPG2, HTR1D, HTR6, HTRA1, HYAL1, ICMT, IDH1, IDI1, IGFBP4, IMPA2, INPP5J, IQGAP2, IVD, KCNJ15, KCNMB2, KDM1A, KIF2C, KLK1, KLKB1, KNCN, LAMP1, LCK, LDHB, LDLRAP1, LGALS2, LGMN, LINGO2, LMTK2, LRPAP1, LSM3, LZIC, MACF1, MACO1, MAF, MAOA, MAST2, MB, MDH1, MDH2, MECR, MFN2, MFSD2A, MGAM, MGST2, MIF, MMACHC, MME, MPI, MPL, MPP1, MT1E, MT1F, MT1G, MTFR1, MTHFR, MTOR, MUL1, MUTYH, MXRA8, MYOM3, NADK, NAT8, NCDN, NCF1, NDFIP1, NDRG1, NDUFA1, NDUFA2, NDUFA7, NDUFAB1, NDUFB7, NDUFC1, NDUFS2, NDUFS7, NDUFV1, NFKBIB, NHERF1, NINJ1, NIPSNAP1, NMNAT1, NPHP4, NPPA, NPR3, NQO2, NT5C1A, NT5E, NUDC, OAT, OGDH, PACSIN2, PADI2, PADI3, PADI4, PADI6, PAQR7, PARK7, PCBP2, PCK1, PCK2, PDE10A, PDIK1L, PDK2, PDPN, PDZK1IP1, PEBP1, PEMT, PEPD, PES1, PEX5, PFKL, PGK1, PGRMC1, PHB1, PHGDH, PHYH, PIK3C2A, PIK3CD, PLA2G2A, PLA2G2E, PLA2G2F, PLAAT3, PLCG2, PLEKHA6, PLEKHG5, PLG, PLIN2, PLOD1, PLPP3, PMM1, PMVK, PNP, PNRC2, PODXL, POLD2, POLD3, POLD4, POLR2L, PRDM16, PRDX1, PRKCE, PRKCZ, PRODH2, PTGFR, PTH1R, PTPRF, PUM1, QDPR, RAB11FIP3, RBP4, RBP7, RCAN3, REN, RENBP, RERE, RHBDL2, RHCE, RHOC, RIDA, RNF19B, RPL11, RPL22, RRAGC, RS1, RSPO1, S100A1, SARDH, SCAP, SCMH1, SCN7A, SCNN1D, SCNN1G, SDC1, SDHA, SDHB, SDHC, SELENBP1, SELENON, SEPHS2, SERPINF2, SH3YL1, SHBG, SLC12A3, SLC17A1, SLC17A3, SLC22A12, SLC22A14, SLC22A24, SLC22A5, SLC22A6, SLC25A3, SLC25A44, SLC25A5, SLC27A2, SLC28A1, SLC2A1, SLC2A5, SLC30A2, SLC34A1, SLC35D1, SLC36A1, SLC38A3, SLC3A2, SLC45A1, SLC46A3, SLC4A1, SLC4A4, SLC5A2, SLC67A1, SLC7A7, SLC7A8, SLC9A1, SLIT1, SLIT2, SLITRK1, SMPDL3B, SNIP1, SOD1, SORD, SPEN, SPHK2, SPINK1, SSU72, ST3GAL1, ST3GAL6, STARD7, STAU1, STK40, STMN1, STX12, SUOX, SURF1, SVBP, SZT2, TACR3, TBKBP1, TECR, TEKT2, TEX261, THY1, TIE1, TINAGL1, TLN2, TLR5, TM4SF5, TMBIM6, TMEM53, TMT1A, TNFRSF14, TNFRSF1B, TNFRSF25, TNFRSF4, TNFRSF9, TOE1, TOMM7, TPP1, TPRG1L, TRAPPC3, TRAPPC6A, TREH, TRIM15, TRIM62, TRIT1, TRNP1, TSPAN11, TSPAN7, TSPAN9, TST, TUBG1, TUFM, TXN, UBB, UBE4B, UGT1A1, UQCRC1, UQCRC2, UQCRFS1, UQCRQ, USP2, VEGFA, VWA1, WNT4, XPNPEP2, YARS1, YRDC, ZCCHC17, ZMPSTE24, ZMYM4, ZMYM6, ZNF683
Column: Table1.xlsx-S1-Unnamed_1

Genes (222): ABCB1, ABCB4, ACAA1, ACAA2, ACAT1, ACE, ACO1, ACO2, ACOT13, ACP5, ADM, AFM, AGT, AHCY, AKR1A1, AKR1C3, AKR7A2, ALAD, ALB, ALDH2, ALDH3A2, ALDH4A1, ALDH7A1, ALDH9A1, ALPL, ANXA9, AOX1, APLP1, APOC3, AQP1, ASS1, ATOX1, ATP1B1, ATP5F1A, ATP5F1C, ATP5PD, ATP6V0E2, BCKDHA, BHMT, BLVRB, BPHL, BST1, BTD, CA12, CA2, CALB1, CAPN3, CAT, CCND1, CD83, CEACAM1, CES2, CHST3, COX5B, COX6A1, COX6B1, COX8A, CRYM, CSDC2, CTSA, CTSH, CYB5A, CYB5R1, CYC1, CYP27B1, CYP3A5, CYP4A11, CYP4F12, CYP4F2, CYP4F3, DDC, DDIT3, DECR1, DNAJB1, DNAJB5, DPEP1, EBP, ECH1, ECHS1, EPB41L3, EPHX2, ETFB, FABP1, FBP1, FCGRT, FDX1, FKBP2, FOXO4, FTL, GADD45A, GAMT, GAPDH, GATM, GCH1, GLRX, GNG7, GPD1, GPT, GPX3, GSS, GSTO1, GYPA, HAAO, HADH, HAGH, HDAC6, HERPUD1, HIBCH, HMGCL, HMGCS2, HMOX1, HPCAL1, HPN, HSD17B8, HSPA12A, HSPE1, HTRA1, HYAL1, IDH1, IDI1, IGFBP4, IMPA2, INPP5J, KLK1, LDHB, LGMN, LSM3, MAF, MAOA, MDH1, MDH2, MGAM, MGST2, MME, MPI, MPP1, MT1E, MT1F, MT1G, MTFR1, NAT8, NCF1, NDRG1, NDUFAB1, NDUFS2, NDUFV1, NINJ1, NIPSNAP1, NQO2, OAT, PACSIN2, PARK7, PCBP2, PCK2, PDE10A, PDZK1IP1, PEPD, PFKL, PGK1, PGRMC1, PHGDH, PHYH, PLCG2, PLEKHA6, PLG, PLIN2, PLOD1, PMM1, PNP, PODXL, POLD3, POLR2L, PRDX1, PRKCE, QDPR, RAB11FIP3, RBP4, RENBP, RHOC, S100A1, SCNN1G, SDC1, SDHA, SDHB, SDHC, SEPHS2, SERPINF2, SLC12A3, SLC22A24, SLC22A5, SLC22A6, SLC25A5, SLC2A5, SLC35D1, SLC3A2, SLC46A3, SLC4A1, SLC5A2, SLC7A7, SLC7A8, SLIT1, SLIT2, SOD1, ST3GAL1, SUOX, SURF1, TBKBP1, TLN2, TNFRSF1B, TPP1, TRAPPC6A, TSPAN7, TSPAN9, TST, TUBG1, TXN, UBB, UGT1A1, UQCRC1, UQCRC2, USP2, VEGFA
Column: Table1.xlsx-S1-Unnamed_2

Genes (6): GAPDH, IDH1, NDUFAB1, SDHA, SDHB, SDHC
Column: Table1.xlsx-S2-Unnamed_1

Paper: PMC13668866
